Paper: PMC8987589
Gene lists read by software from the paper's tables and supplementary files (Rummagene). Names were converted to human gene symbols, whatever the organism studied; row order is not kept.

Column: Table_1.xlsx-Table_S1-Unnamed_1
Caption: cancer related genes annotated by Oncomine and Cosmic567 were selected ( Figure 5 and **Supplementary Table 3**)  Genes with CNVs detected in cfDNA  Click here for additional data file
Genes (32): APBB1 ATRIP BCL6 BRCA1 CKAP2 CREBBP DCAF12L1 DCLRE1B E4F1 HELQ HIC1 HIPK2 HNRNPK HUWE1 INO80 LIG4 NBN NBR1 PARP2 PARP4 POLI PTK2 RAI1 RIF1 RPA1 SIRT2 SMARCB1 SSRP1 TDG TP53 UBE2A UBR5

Column: Table_1.xlsx-Table_S2-Unnamed_1
Caption: cancer related genes annotated by Oncomine and Cosmic567 were selected ( Figure 5 and **Supplementary Table 3**)  Genes with CNVs detected in cfDNA  Click here for additional data file
Genes (19): ADAMTS20 APC EGFR GPR155 HDAC6 HLA-DRB1 KRAS MUC16 MUC17 MUC5B NACA2 NRXN3 OBSCN RYR2 SMAD4 TP53 TTN UQCRHL VNN1
